Gene lists read by software from the paper's tables and supplementary files (Rummagene). Names were converted to human gene symbols, whatever the organism studied; row order is not kept.

Genes (22): DUOX2 ATG3 HRAS SELENOS BRD4 YY1AP1 MAPK8 SAT1 TGFBR1 LAMP2 SQLE MAP1LC3B FTH1 AKR1C1 SLC2A6 CFTR STMN1 KLHL24 TXNIP PTGS2 ATG5 FTMT
Column: Table1.docx-0-RPL8

Genes (24): ENPP2 RRM2 VLDLR ATG4D VDAC3 TRIB3 EGFR MAPK9 DUSP1 ZFP36 EIF2S1 SLC2A8 ANGPTL7 ATG7 MAP1LC3C AKR1C2 G6PD TF SLC40A1 HSPA5 CP EGLN2 PRDX6 EPAS1
Column: Table1.docx-0-IREB2

Genes (23): CRYAB PGD MDM2 HAVCR1 CARS1 PROM2 ZFP69B SLC7A11 MAPK3 CAPG SLC2A12 HILPDA AKR1C3 TFRC GPX4 FH NOS2 NCOA4 MIOX CHAC1 HELLS GPT2 BECN1
Column: Table1.docx-0-ATP5MC3

Genes (21): DDIT4 ALOX12 CISD2 TFR2 SCD EGLN1 NCF2 PSAT1 ATP6V1G2 MAPK14 RB1 HIF1A NF2 CHMP5 MAPK1 MIF HAMP VDAC2 IL6 HNF4A MAP1LC3A
Column: Table1.docx-0-CS

Genes (20): VEGFA MYC ALOX12B NGB PIK3CA MT3 HSF1 LURAP1L CXCL2 SLC38A1 MTDH BMAL1 FDFT1 SLC2A14 BID CHMP6 IFNG HSPB1 FADS2 GABARAPL2
Column: Table1.docx-0-EMC2

Genes (22): PRKAA2 SRC FLT3 NFE2L2 YWHAE JUN G3BP1 PCBP1 UBC ALOX15 ZEB1 CAV1 IDH1 SLC1A5 EIF2AK4 SLC7A5 ANO6 GDF15 ASNS GCLC GABARAPL1 RELA
Column: Table1.docx-0-ACSF2

Genes (22): TSC22D3 HERPUD1 STEAP3 STAT3 SQSTM1 ALOX15B GCLM TFAP2C LPIN1 HSD17B11 DPP4 PRKAA1 SIRT1 CA9 GLS2 ATG16L1 GABPB1 ALB PCBP2 SCP2 TUBE1 GCH1
Column: Table1.docx-0-NOX1

Genes (23): NQO1 ISCU ELAVL1 TP53 AGPAT3 GOT1 TMBIM4 TXNRD1 AURKA CDKN2A DDIT3 DRD5 FBXW7 SP1 HMGB1 WIPI1 XBP1 PML GSS ALOXE3 ACACA ARRDC3 PRNP
Column: Table1.docx-0-CYBB

Genes (22): ACSL3 PHKG2 TNFAIP3 DRD4 BAP1 SLC3A2 WIPI2 SRXN1 SETD1B CARS1 MTOR ACSL4 PANX1 PLIN2 HBA1 JDP2 ACSL1 MUC1 CEBPG PEBP1 HMGCR SAT2
Column: Table1.docx-0-NOX3

Genes (21): RIPK1 MT1G NFS1 ACSL5 FTL TLR4 ABCC1 MAP3K5 NNMT ACO1 SLC11A2 OTUB1 DNAJB6 LPCAT3 SOCS1 SESN2 ALOX5 CBS GPX2 SNX4 HSBP1
Column: Table1.docx-0-NOX4

Genes (20): PRDX1 ATG13 CDO1 TP63 BACH1 KEAP1 CISD1 PLIN4 ITGA6 RGS4 NRAS MAFG ACSL6 SLC1A4 ATF3 SLC39A14 SLC2A1 BNIP3 CD44 ATF4
Column: Table1.docx-0-NOX5

Genes (20): SLC39A8 SLC2A3 ATM OXSR1 CDKN1A HIC1 IL33 LONP1 HMOX1 ATP5MC3 FANCD2 ZNF419 AIFM2 KRAS ULK1 PCK2 MYB LOX ULK2 ACVR1B
Column: Table1.docx-0-DUOX1

Genes (333): MFAP2 NOTCH1 PM20D2 ATP6V0E2 CYSTM1 SUSD4 ALDH18A1 ADGRL1 MYH4 SULT1C2 FNDC1 CCNB2 CYP3A43 PACSIN2 MEX3C NPTXR SLC43A2 INCENP LAD1 ATP8B2 SIRAL2 CYP2C8 MYADM ATG4D CENPL MRPL47 WNT4 LYNX1 UBXN11 UQCRH ARL4D TINAGL1 RMI2 CTSS PMP22 LMO4 SLC7A9 ALDH1L1 DYNC1I2 ACAA1 C1S RBBP7 CRYAB PLAGL1 H2AX NPM3 CHST9 IL22RA1 PHIP LGR5 ARPC3 SLCO3A1 AGFG1 CD109 PHETA1 CLTA HROB MAOB PTP4A3 DDIT4 GLOD5 IL13RA2 ZNF512 KPNA2 MSANTD4 ITGB1 CCL5 SAA1 NEDD4 CYP2C18 CD53 SHROOM1 PYCARD CCNG2 JADE2 SP1 NCOA7 FBXO5 KHDC4 RFX5 ARHGAP18 NTN4 MYH9 ETV7 TPD52 KRT23 PLIN1 WDR1 IDNK ARL6IP6 E2F1 GPER1 GPLD1 MYCL HYAL1 YJEFN3 SYT7 EFEMP1 ANGPTL4 FAM89B MPST RPS3 SPMIP4 RGS3 CHCHD3 MBNL3 UBE2S GBP2 FYB1 PNPLA3 LXN ACADL CA14 SLC39A1 SNAP25 DCTN1 C1QTNF1 STK36 DEPDC1 MYBL2 HMMR RBX1 BLVRA DHCR7 FOLH1 LAMB3 THRSP PPP1R3G TFCP2 G0S2 UGT1A1 PLEKHO1 A4GALT CFTR HES1 PYCR1 C1orf122 STIP1 GAST PIF1 SCP2 ZNF629 SORL1 ENPP1 ARSL GOLGA7B FNDC10 ETFDH ICAM1 LY96 MMP2 DSN1 SUDS3 TTLL4 IFNLR1 GNB2 AIF1 FKBP1A SLC35D1 HSPG2 ID4 PDX1 AQP8 CCAR1 GMPR SFT2D2 RTL8B AVPR1A HNRNPM CCL20 BBOX1 CUX2 MYO1E TBX3 ARMCX1 TSPAN13 HJURP ADD3 TMEM185B NR0B1 NABP2 FPR3 IGFBP1 INTS3 EBPL SART3 MBOAT1 ASPG PTK7 MRC2 FDCSP EME1 SLC7A2 PLEKHO2 LTBP1 DPP7 CFHR1 S100P ASPN GSTA2 CLDN2 NCAPG SELPLG MGMT ZNF160 CCT5 HLA-DPB1 PHPT1 RAB32 MSH2 CCNB1 MYORG MYEOV ATRAID LRP1 ATP11A GGH SURF2 GPX3 WDR77 ELFN1 COQ8A ARL4C GDF15 TUSC1 HSD17B13 KCNQ1 DDX27 LPAR1 RASEF CDK2AP1 CYP2A7 CARD10 SLC22A12 SH3GL1 ADNP2 NCAPG2 SPI1 BCL2L11 MAST4 GFPT1 CLEC11A REG1A EHMT2 ENPP5 FGL1 CHPT1 SAR1B ADAM15 CFD CTSF SPC24 ZMYND19 S100B FERMT1 ADAMDEC1 HSP90AB1 IL18BP SPART P4HA2 UCP2 EXO1 ENOPH1 GNG5 CDS1 HMGB3 DDIT3 HSD17B14 ST3GAL4 MCM6 ST3GAL6 BAMBI TPM1 PRAME GUCY1A1 MFSD2A CFH MAP4K3 CORO1A DDX39B RAC2 USP21 ARHGEF3 MYO1C SMIM3 PUS7 HOXB7 SAA2 CAV2 ARHGEF1 SORT1 MDFIC CEBPA NCOA5 CITED4 ANKRD22 PCTP KIFC3 NUF2 KLF7 NASP IL34 LRRC3 MTSS1 EFEMP2 UCK2 TROAP MDFI SLC26A1 PTPN6 FOXA2 SUSD1 PPP1R1A CDKN2C SLC30A10 H2AC25 VSIG4 RFC4 HGS CD3D ME2 NQO1 VASH1 TSKU STS TMEM106C PABPC4 CDKN2D SPTSSB COL4A1 SEPTIN7 CA12 PLK3
Column: Table1.docx-2-NTS

Genes (334): HLA-DRB1 NUGGC PLOD2 ASPM UGT2B15 GSTM3 MPDZ CCDC198 TFPI2 PCSK6 HSPA1B DSG1 IRF1 ACHE TMEM61 ENO1 FYB2 SYNGR1 CDCA7 HLA-DQB1 ARRB1 LDHB PRKAR2B KRABD3 SMIM30 P2RY11 CXCL14 KCTD12 ABLIM2 SLC7A5 GCAT ACLY SMPDL3B DTNBP1 FCGR1A HMOX1 SDS PAN3 CD37 PGD NF2 BMF SHBG RRAS2 FAXDC2 SLC51A GTF2IRD1 XPOT FGG SLC9D1 CDC42SE2 CDYL KCNAB2 SLCO2B1 UTP4 TCN1 PLEKHH3 ZNF563 KLKB1 UBE2E1 BNIP3L SEC61G ADORA3 CST2 ACKR2 GALK1 FRMD4A GPD1 TNC HPN ADAM12 MISP ICA1 CYP1A2 JAK2 C5AR1 SLC66A3 PNPO ADRA2A HSPA14 BCKDHB RCL1 MVP OXTR KDM1A KCNMB4 SYNJ2 DNASE1L3 SLC16A2 TLE3 GMPS TRAPPC1 IRAK1 MGST2 HLA-DQA2 GINS2 MPPED1 TMEM45A DIO1 NEDD1 MCM5 CKLF TSC1 GRHPR SRRM2 TESC DAPK3 ZNF28 RGL2 SLC24A3 CAV1 ATP7B ERP27 ADAMTS10 IL4I1 CENPM TMEM267 SLC22A3 SLC46A3 KCTD15 VMP1 MS4A6A GPRC5A UNC5CL COL6A2 KMO CYP39A1 CPA2 MCM10 EVA1B LRP10 UBA1 TMEM125 NDN ABCA8 CS BBX PCBD1 SKIL DTD1 EVC ERO1A TTC22 PLPP5 DAPK1 HMGN1 HSPH1 GPX7 SUGP2 NEU4 GTPBP2 GPR183 SLC44A4 LUC7L3 NR2C2AP CAPZB HNRNPDL PRSS8 PJA1 MUC3A ERMP1 LRRC25 MMP24 PRRC2A SOX12 ZNF146 ACTL6A TBX2 WASF1 ATP1B1 CTSV WDR76 PROCR C2CD4A GCNT1 DHODH TNIP2 MTARC2 ABCG2 C1orf162 KCNJ8 EMILIN1 TNFRSF18 C3AR1 GLRB PSIP1 ATXN2L MYRIP MYRF CYP3A4 AEBP1 SNAI1 FKBP10 CNFN CBR3 B3GNT5 IRF6 PPM1H PGAP4 CERS6 RABAC1 CDCA4 VWCE YBX1 CAND1 LLGL2 KCNK5 EPHA2 FGFR2 XDH SLC16A13 RETSAT SLC2A3 LINGO1 EHD2 CENPQ PKN1 PLEKHA4 DUSP2 EMP3 CSNK2A1 UPP2 UNC45A GLIPR1 EPCAM SAMD5 VANGL2 C2CD5 AP1S2 CD82 C19orf33 TANGO2 CALHM6 VWF CDC42 SLAMF8 ASPHD1 GPC1 ACMSD UGT2B7 ST14 USP22 OSBPL9 RTL6 LRP11 TMEM156 MMUT ATOX1 SUCLG2 MUC5B DOK7 SLC9B2 CD83 IL6R HIP1 FOLR1 NECAB2 MAU2 SMAD3 DGAT2 SH3KBP1 ZNF608 ETV5 BLTP3A PAM TMEM74B PARD6B FASN FZD6 SERPINE1 CCNA2 TMEM163 NELFA TCERG1 GEM TREM2 COL5A2 SPIB NCOR2 ARMCX3 STK38 SLC16A1 MTPN BAG3 MASP1 GAR1 TAF6 FCGR2A GRAMD1A COTL1 SLC25A25 FAM220A RAB11FIP1 B3GALT4 MXRA7 TSPAN4 OASL C2orf72 CYP2C9 POU2AF3 ABI3 MZT2A CHSY1 TIMM22 CSTF2 DCK KIF4A CD2AP LGALS1 FOXS1 DHRS4 CYP17A1 WWC1 CNKSR1 NDOR1 CDK2 CD276 EPHX2 NUTF2 CHST13 HLA-DMB PAGE4 RTN2 SERPINB1 HS3ST3B1 NPC2 WIPF2 PCK1 APBB1IP NDUFS5 ABCA6 GRAMD1B HAVCR1 RORC
Column: Table1.docx-2-ZDHHC23

Genes (334): CMBL ISYNA1 KCNK6 NOTCH2 AOX1 TUBA4A DVL3 APH1B PYGO2 AP1B1 PERP MAL2 SLC51B KIAA0319L SLC35E1 SLC13A3 ZNF496 OSGIN2 DMTN HLA-DPA1 C1QTNF6 COPG1 QPRT DECR1 FPR1 HMGA1 WARS1 OLA1 SAMD11 GUCY1B1 ASNS EFNA3 SSTR5 COL12A1 GFPT2 CKS1B GSTP1 ASF1B UBE2D1 ODC1 CDCA3 SDCBP2 PRRC2B SLC17A4 MMP11 ASPH R3HDM4 TM4SF5 MMAB TWIST1 RHEX LIMD2 SEC14L6 IL27RA ARHGDIB PLTP TUBB4B CX3CL1 NUP210 ACSL1 HK3 ANAPC7 CDC6 TIPE2 FERMT3 PTPN12 MOB3B EIF4EBP1 RDH5 CORO2A ERLN WTAP RASSF7 BGN RTL8A SF3B4 SLC12A2 JUNB GLA SLC39A10 F2R RPL39L SEMA4A TAPBP BIRC7 NDC80 CREB3L3 CENATAC CYP3A7 RNASE6 RPS2 QSER1 NTAQ1 WIPF3 USP1 MMD USP39 WDR72 ZNF664 SOWAHB PBX3 CKS2 SMAD7 RTCA PCLAF NARS1 NOTUM SRPK2 NUP43 FANCI CNTNAP1 DDT CCNI INPP5E CCDC97 SNN SERPINA5 STX2 ACSS2 LSP1 MCM4 OIT3 OTUD1 TNFSF13 ZNF468 PPP6R1 SC5D CA11 MAN2B1 PPP1R12A STK32C TMED3 C5 EPDR1 ADCY5 LOXL2 HCFC1R1 SSBP4 PTDSS2 SCAMP4 ANXA1 PABIR2 LYN BABAM2 CEACAM1 NOTCH3 EPHB3 EPB41L4B H3C4 EML2 NSF CKAP2 ARL16 CENPU LSM7 TCF19 HNRNPU JOSD1 MEX3D AGPAT2 RBMS1 PAG1 NELFB DHX32 MINK1 LGALS3 GMCL1 CEACAM7 MARVELD1 CLIC3 AKIRIN1 NAT14 SDC2 GDI1 HOXB13 OPRPN SIGMAR1 PAPSS1 DYRK1B LRRC41 RCAN2 FOXC1 PYGL TRPV4 POGLUT3 RAMP3 KCNE4 TNFRSF10C ITPA FBXO31 MASTL TBCB HEYL KDELR3 COL18A1 MICA PIP4K2C DCDC2 RPP25 SIX2 MYO6 GNA12 CAPN6 CNGA1 KRT8 BRIX1 FAM50A BAIAP2L2 PTGR1 GCGR ACAT2 SBF1 SLC35F6 CNN2 CELSR1 UBE2E2 CRMP1 GUCA2A PIP5K1A CDK4 TWSG1 CPVL TDG HLA-DRA NDC1 COQ10A GHR CDC20 ZPLD1 TLNRD1 DCUN1D5 ATF4 FMNL3 NEB TPCN1 DYNLRB1 SRI OSGIN1 SPATC1L ENAH TNFSF12 SHD SRM GOLT1A ACSM5 PDK4 FCHSD1 ANXA6 SKA1 BTG2 STXBP1 POU5F1 RPS19 MGST1 CD74 CCT8 RPS6KA1 PBLD PSMD2 TGIF2 SLC17A2 VPS45 FCGR3A PPP2R5B UBXN10 PAQR8 SFN TMEM91 ANKS6 HLA-DQA1 GLB1L TSPAN14 RIBC2 POSTN LST1 RBPMS SGCB TMPRSS3 SRSF2 PCGF3 ACAA2 TOX IRS1 SNRPF RGS19 ANGPTL8 GRN LRRC42 EVI2A M6PR CYBA BTG3 DPYSL3 SERPINA7 LRFN1 PROM2 GAMT PDPR GNMT OIP5 TONSL ECHDC3 ELL2 OGT PIEZO1 HSD11B1 FKBP4 AKAP8L LOXL1 NPM1 DPP4 ATP2C1 NIPSNAP1 GOLPH3L NOL3 RFLNA RAB34 F3 BASP1 COL4A2 RARRES1 FAM241B ARMCX6 TRMU BTD MTTP PPIC MPV17L TMEM181 PCNA HLA-DQB2 MAF1 PRR15L ITGB2
Column: Table1.docx-2-PSME3

Genes (333): HOGA1 FHL3 SHC1 ALB SEMA3C CYP2E1 SNRPB CLIP3 BHMT CNTROB PAXX PECR CCL2 ACSS3 SOCS7 FAM20A TIMP1 B3GNT2 EDN1 GCA HSPA6 ISOC1 RHOG ABHD6 AFAP1 PLPP2 ITIH4 BDKRB2 RALB AHDC1 APOBEC3C ZBTB47 GAL3ST1 SMOX ACY1 PXDN C1orf198 EIF4G2 RAMP1 SRSF3 ITPRIPL2 HNRNPA2B1 LCAT TCN2 TYROBP GYG2 PTPRF ZNF580 REEP6 PRXL2B ECHDC2 CDC25A MIMS2 TSPAN12 CERS4 BORCS7 ARHGEF2 XRCC5 MLLT6 ELF3 ITPR2 NAT2 DGUOK WDHD1 MTFR2 LDOC1 SERPINB9 GLT1D1 TNFSF13B PLD1 TKFC TYMS TRIM55 APP PABPC1L RCC1 SMTN GPT2 ZNF880 CYTH4 ZC3HAV1L PSMD14 NAA35 MGP PAFAH1B3 HSPB1 PRTFDC1 DLGAP5 CDR2 NPDC1 GPSM3 PDLIM3 DBR1 C2 TMEM50A KLB KLF4 AKAP7 LSM1 SLC2A6 NKD2 PNP WIPI1 ABCC10 FLYWCH2 UBA2 RASSF2 PLBD1 UBE2M ADPGK BSPRY UBAP2 HK1 CBX1 FGD1 TRAK2 MTHFD2 TFEB VRK2 CD300A HTRA3 DPH7 VLDLR CHN2 HMGCS1 CD302 SLFN11 FNBP1L KBTBD2 SLC25A15 OXCT1 STARD10 GLIPR2 REN FCER1G PLEKHS1 RAPGEF1 SPSB2 SH3YL1 ARHGAP45 IGFBP2 COBLL1 EZH2 HEPACAM RAD21 GPI RNASEH2A ZNF865 HNRNPH3 CEP95 BUB1 KITLG ZNF266 SNX7 BUD31 SKAP2 CCL15 SOD1 PHLDA2 KIF5B HAO2 MAP1LC3B PEX11G TNRC18 ANTXR1 F5 ABCA2 BPHL IL27 DHCR24 CADM4 GYS2 EPS8 TBC1D16 FSTL1 MEX3A CDC45 FABP1 ZC3H12A EXT1 CDC42SE1 HDAC1 SLC44A2 SCARB1 FAM3C TMEM220 PALLD KLHL30 C6 ANKRD1 SNRNP200 TNNT1 SNRPD1 RASAL1 ANKS1A KLC4 PPP1R14B FANCL GNB4 H2AZ1 THPO SLC39A13 ADAMTS12 LHPP UGT1A3 SLC45A4 C17orf67 SGO2 DTL PRKDC DEF6 HP1BP3 CD2BP2 LY86 HEATR6 LRRN2 KLK11 HK2 ADAP2 MXRA5 HRG TCEA3 PRSS21 MELK JRKL KMT2E H4C8 ALYREF RRAGD POLE4 TUBG1 HIGD1A IST1 TCEAL9 COL3A1 CIB2 SRGN DDC CD44 PTGES UBAP2L SLC25A20 RAB28 GYPC CASP4 RACGAP1 MAPK11 H2AC7 ELMO3 PIM3 KIF2A GLTPD2 PDCD5 CHST3 PPARA UBE2J2 PUSL1 STING1 WDR6 FANCG DVL2 HGF ABCG8 IL15RA LGALS14 HAUS6 GBP7 WARS2 HIP1R MLKL RIPPLY1 CHST1 SLC22A10 MAP3K1 FNDC5 FANCD2 CLIC6 SLC66A2 PCGF2 CGNL1 C4BPA SAMSN1 ISLR TCOF1 ECM2 CASK ALDH7A1 POGZ SLC5A1 NONO DNER LRG1 ALDH1A1 SF3A3 PSRC1 BMP6 SEC14L2 SH3BGRL CYCS STAB1 NES TNFRSF12A ARID3C TRPV2 SH3BP1 COPB1 MTX2 LCP2 SOWAHA MMP9 ORM2 GLUL IFI16 SPPL3 CCL26 UGT2B4 CYP2A13 PI4KB POGK ZNF296 ZBTB41 KRT18 DUOX1 PLK4 CACYBP COPG2 NUFIP2 FBXO32 NIBAN1 KLF16 C8G DYNC1LI2 GPNMB
Column: Table1.docx-2-B3GNT7

Genes (335): MAFG PTGFR TOP1 SLC43A1 SAE1 PLD2 FABP3 HNRNPUL1 TMEM243 OLFM1 KDM5C RBMX FCGRT TCEAL8 MAT2A RPRD1A PPP2R1A HNMT KCNJ11 NUAK2 MAPK7 SPRY4 STK24 ZNF432 NLRC5 SLPI VEGFB FOXF2 TFF2 HNF1B MYCBP CYP4F11 UBD KEL CTSE SLC22A15 IDI1 ITIH2 GORAB MED25 TAF1D ALDH3A2 HSD17B4 PDGFA BRI3BP MCL1 STK17B WNK3 NRSN2 GLUD1 DNMT1 SRRM3 ISY1 FBH1 PF4V1 CHST2 EPS8L3 TFPI HAVCR2 RERG P2RX4 LGALS3BP AGER CCDC14 FSTL3 ITGA5 RPS8 RRM2 TMEM150C CMTM3 TRAK1 HNRNPH1 PAQR4 CCL25 ARHGEF16 POFUT2 MEST TNFRSF11B EFNA4 NKD1 LBP FUT3 MARCKSL1 OPN1SW SDC3 FLOT2 UNC93B1 CYP26B1 ZNF486 MAB21L2 XPNPEP2 INTS9 OCRL RNASE1 EBP TRRAP UBL4A NDRG1 SNRNP40 LYPD1 DDX23 GCDH JAG1 PPFIBP1 ATP2A3 SLC39A5 SIPA1L2 CFI IFI27L2 ACSL5 CTNND2 TMC4 RAB3IP CHAD HMGXB3 NECTIN4 DAB2IP AMZ2 FBRS AQP11 CCDC137 SPP1 PCED1B CDC25B SLC25A47 ACSM1 RNF19A ETFRF1 TDO2 CSGALNACT1 GLYAT CYBB ZER1 PFDN4 SNRPA1 TC2N SFXN5 ARHGEF25 NDRG2 DKC1 VAV1 CKAP4 RDH16 AKR1D1 CYP8B1 RANGAP1 ETFB UROC1 ADK CFL2 SELENOO SSRP1 ALKAL2 KDM4A PITPNM1 NFYA MZT1 KIAA0040 PEX11A GIPC1 CDC42EP1 RAB8B ITGB5 SUCO VWA5A TES AMD1 LEPR BRD9 CMTM8 PTPA LRRC1 FMNL1 SHKBP1 ELOVL2 CCDC102A PRRC2C PEMT MAGEF1 INPPL1 LASP1 VSNL1 THBS2 HSD17B8 GLS2 SULF2 USB1 FBXO46 TLDC2 MROH1 PLXDC1 HCLS1 MED10 FADS3 TRIM28 COL6A3 MSN INSIG1 MARCKS GPD1L ORC2 OSTM1 MAEA UPF3B RASA3 WASF2 TARS1 MT1A GAREM1 ZWINT ALDOB RAP2B RAB3D MOCS1 CCDC28B C1orf115 CFHR5 HGFAC EIF5A2 PGLYRP2 CLEC2B LY6E CFHR4 KIF20A FZD8 ZDHHC20 RTL8C CYTH3 C3 SNRPA LTB UBR5 EIF3B SCN1B TRAF2 SH3RF3 UNC119 PPP1CB ALAD KIAA0930 LAPTM4B NIPSNAP2 SLC22A11 AKT3 TPM2 CAD FOXJ1 ARHGEF39 E2F5 DNAJC5 MDC1 CLIC2 SMOC1 WDR45B SLC16A7 BIRC3 IER3 TK1 PRPF38A TGFBR3L PPM1M MADD CLK2 CCDC24 HNRNPUL2 SLC22A7 S100A13 ABCA3 SLC16A11 SERPINA1 AMACR TFRC KCNJ16 LIMA1 APPL2 ZNF692 BRMS1 CCNE1 POLR2B HACD1 TULP3 ZIC2 ZNF385A TMEM72 FXYD1 SLC7A8 KDM3B CFHR3 THBS1 PON3 PLEKHM2 GSR PDGFRA ASS1 ANKS4B PIERCE1 CAVIN1 SCGB2A1 UBALD2 POLR2A BICDL1 HEY1 SAMD9L TUBA1A DTYMK INF2 RAD51 CLIP4 SMURF2 NEBL HMGB2 CTSK BTNL9 SMS SFRP2 HGD TMEM141 UGT1A10 ADORA1 CENPF LPAR6 ANXA2 DHX15 PSENEN FUS ARRDC2 CKAP5 IARS1 ANP32E QDPR VEZF1 GAS2 IL4R ACSS1 ZNF117
Column: Table1.docx-2-RAB3IL1

Genes (334): NT5E CRP LOX ERG28 RNASET2 ABCG1 SSNA1 PDGFD SCD5 PROSER1 SEPHS2 SMIM10 AGMAT ATF7 CLDN10 IGFBP3 ARL6IP5 METRN KMT5A SERPINF1 RABEP2 EPRS1 ENTPD6 TUBB MTARC1 ZNF121 LCP1 CPLX2 TLR2 SLBP AKR1C1 RIDA NPAS2 HSF4 KCTD11 CAPN1 FEN1 NCF4 PWWP2B ANKRD11 IGLL5 PPP1R14C DDOST FTSJ1 B3GNT3 HEG1 SLC61A1 RFC2 FLNC ARSI LAMA4 COPS7B NRGN RHOB AGBL5 POF1B TMEM54 MTHFD1L CORO1C CDCA8 NXN PIP4K2A RYK RANBP1 MAD2L1 POLA1 BKGD RAB9A PUM3 CETN2 ALDH3A1 CCL28 TLN1 DHTKD1 JCHAIN PDGFC NUP107 ARF4 ANXA5 PLOD3 PRR7 CDC7 RNF44 BICDL2 IGBP1 MKKS PPP1R1B CAPN2 XRCC1 PRPF38B NECAP2 SLC30A1 ESPN CBX2 AEBP2 ADCY6 CSPP1 HSPB8 VTN GPN1 CSNK1D APOBR ACTR2 PDRG1 SUOX CPS1 S100A3 ANKRD13C COMMD8 WWTR1 CCND3 UGT2B11 CTH CHTOP PRR12 TMEM45B DTX3 HCFC1 RUVBL1 AKR1C4 ZCCHC17 PLEKHB1 SIPA1L3 OTULINL MYO10 ZYX TRPM4 SLC4A2 KCTD2 HKDC1 ZIC5 CBX6 SLC4A7 CNOT9 DUSP12 DCAF16 NAP1L1 SNORC FXYD5 NAP1L4 MLF1 MME SH3BGRL2 RHOBTB2 PFN2 THEMIS2 SGSH CUL7 CALM2 GATM SOCS3 SBNO2 LILRB4 CXXC1 KNDC1 GCHFR JAG2 APOBEC3G CAPS EDIL3 ETNK1 IGSF23 GNB1 ADSS2 TRIT1 SEMA4B GTPBP4 UTRN MYOM1 SMC4 ACOT12 GLIS2 NEK6 MAX ETV1 CSF1R FAM110A DPCD BCL2L10 ZNF292 OBSCN CLDN14 KDM5B DNAJC9 PDZD8 CHEK1 TMEM176B FGA CCT6A PPARD COL1A1 MAML2 GRSF1 HIBADH FXYD2 TTYH3 SEMA4C ADNP TWF1 SYNGR2 WDR75 DUSP9 TMEM147 GADD45G MYO1F BUB1B DHRS12 LOXL4 KIRREL1 PFN1 PDXK BCL2A1 GNAZ KANSL2 PIK3CD NRARP FOXK2 SMAGP SCNM1 USP33 SHF LRRC20 IGF1R LYZ CAVIN2 MKI67 SMARCA5 TTC39C GGT6 APCDD1 CHRAC1 CLEC3B HSBP1 CKB HEXIM1 MCM3 CYP11A1 NEK2 MX2 PRG4 RHBDF1 VOPP1 ZC2HC1A TLCD4 THSD4 PI3 DNMT3A MBD6 CCN1 LRRC59 PLXNB2 CAPNS1 MAB21L4 GPR160 ALDH8A1 HRAS PPP1R9A CLDN15 FUBP1 METTL1 COL11A1 PTTG1IP CLTB RBP7 KLHL42 CCDC9 SLC25A19 GPR176 PKIB RAN ADCY3 HCK EFHD2 ECM1 PAOX SPINK1 PURB BBC3 PTMA TOP6BL IFITM10 SDC1 IYD CNPY4 NR1I2 XRCC2 UGT1A4 F2RL1 SOCS1 SLC35B2 PRCC BCL9L KCTD9 CADM1 GNL2 CHAF1A NCKAP5L MAPK12 BAX CCAR2 MSR1 SELENOW FAM219A TTC36 THBS4 ALDH4A1 TTPA ACY3 MAPK15 SSH3 TFDP1 B4GALT4 CEP170 CCT2 MYL9 WNK2 GSTA1 DSEL TM4SF1 RHOC RALY TEDC2 CAVIN3 IQGAP3 CD248 HECTD3 USH1C BAAT RBBP4 CYP2B6 GSKIP GPT KTI12 VCAN
Column: Table1.docx-2-TMX3

Genes (334): PON1 MDK SMC5 NAT8 TIMP2 PTPN13 PRSS16 SLC2A9 RERE ACTN1 MAMLD1 FOSL2 CCNJL SIRPA BARD1 TACC3 IL20RA RBL1 SSB BLTP2 TP53I11 SERPINA6 GPRIN1 MED14 KIF18B ALOX5AP MXD1 DBF4 BOK DEGS1 ZNF239 MED27 C1QA MACROH2A2 HBEGF ANO1 TFF1 MOB1A SLCO1B3 QSOX1 CTTNBP2 JUN CP RAB20 NSMAF PRKRIP1 PTPRS ACOT2 CHST4 ACOT9 NIPA1 CLYBL SH3PXD2B NUP205 FOSL1 C9 C14orf132 ARRDC1 MAPK8IP3 EMB EEIG1 GPAM APOF RENBP ARHGEF19 MYO19 MTHFD1 FBLN1 PACS2 PLXNB3 ANKRD27 INHA CCDC93 KIF15 TBC1D30 ARPC5L SLC5A3 NLGN2 ABCG5 PBK LUC7L E2F4 GSPT2 RPA1 PEA15 SLC41A1 CYB561D1 RARRES2 DAGLA FLOT1 SEPTIN9 SMARCB1 SMO PLK1 S100A4 ME1 SELENOM SIGLEC10 UBE2Q2 TGFB1 GAS2L1 MCM8 LIG1 INAVA CTTN MGME1 VPS35 GMNN AIG1 POLR1G FABP4 GALT COL5A1 GNA15 ATF7IP2 ASAH1 PTGDS SEPTIN5 DUSP5 B4GALNT4 B4GALT2 BCL9 AR THOC6 ABCC2 MAST2 HSDL2 FBXW9 B3GNT8 LMNB1 EXOC1 SYCE1L FRAS1 FH PKP4 CXCR4 ENTPD5 PKMYT1 TM6SF2 DMWD MMP7 MEGF8 GSTO1 BAZ2A MTA3 DENND4B IFT52 FOS FAR1 GGA2 GPC4 CD86 IFITM2 PRKD2 DKK4 OAZ1 ZDHHC2 PIK3IP1 IL18 ACIN1 XPO6 ACSF2 HMGN3 RAP1GAP2 COL8A2 ST3GAL1 KCNH3 GOT2 IGF2BP3 SHMT1 PPP2R2C SFRP5 KLC3 PTGES2 NPTX2 FNBP4 MYL6B DOK3 AP1G2 DYNLL1 HDAC2 TESK1 CLIC1 FMOD LUZP1 GJB1 ZRSR2 TGFBRAP1 ARAP2 ILDR1 AP2M1 SAFB2 TTK ADHFE1 RBM38 SF3A2 PXMP2 PID1 SET SLC12A8 GAPDH ZBTB17 TSPO AKR1B1 CHD3 RBM14 FGR NRCAM CLCN2 ITGA2 GPR37 RIOK1 ACTMAP NOP2 CAMSAP1 TCIM GPATCH8 PISD ZNF438 SOX9 S100A8 SLC6A1 YARS1 COL10A1 VPS72 RAB25 DCTPP1 CES3 CDCA2 E2F2 SRPX2 TEAD3 DEAF1 TTLL1 B4GALNT3 RAB36 MICALL1 ADI1 JPT1 HACL1 WFDC2 CARD11 KIF18A ENO3 YWHAQ MRE11 SERPINB6 ACOX1 SLC22A9 NT5DC2 ADGRG6 GADD45A GOLGA3 CRIM1 GSDME TPI1 PGS1 ORM1 RNASE4 CD59 APOE NSD2 AFTPH GTF3C1 SMC2 PGF VEGFA LIPC ITM2C NEMP1 ARHGDIA PPP1R14D HAGH TAT CENPO RPL17 EFTUD2 RGL1 SPRYD4 DHRS4L2 STRIP2 GOLM1 ARPC1B TGFBR1 IGFBP5 TMPRSS6 DCAF11 CUL4B ARMCX2 FNDC3B PRODH2 SMLR1 ADAP1 TMEM82 TUBA1C BZW2 MOGAT2 CTDSPL KRT20 PNMA6A CPNE2 SLC22A1 TST TCP10L CHMP1A SAP30 TFE3 ACOT1 LRIG3 PALD1 DAB2 NUSAP1 RAD51AP1 GCKR ACP5 MSC FXYD3 PRMT6 CSNK1G2 IQCB1 STMN1 SOAT1 PTTG1 BATF CENPA GALNT3 ANXA4 SLC6A13 LEPROTL1 SGO1 COXFA4L2 CCDC9B WDFY3 CYP1B1
Column: Table1.docx-2-PDCL3

Genes (334): ADRB2 DEPDC7 SPATA20 CDKN2B SMKR1 WSB1 HNRNPR C8A PLXDC2 ABL1 CASP6 RALGDS TRNP1 MCAM PLIN5 DTX2 VPS41 EIF2S3 OSCAR FOXK1 COL16A1 FKBP15 LBH TOMM34 KAT2A TASOR2 GLDC IER5 VAT1 SKA3 HOOK2 NOP56 F11 TLR1 IL2RG RAB10 PPM1G ZNF185 AURKB KLF5 MGAT4A RIPOR1 VEZT DYNC1H1 COXFA4L3 UBE2T ZG16 PALMD SCPEP1 ZMYND8 SPDL1 TBKBP1 UNC119B NAGS PPRC1 ACTG1 CEACAM6 ABCC4 FMO3 ENTPD2 NALF2 MCOLN3 SUPT5H ANXA11 PPP1R9B FAAP24 RHBG MIS18A TOMM40 MCM7 XPO7 FNTA RHOQ PRPF4 GRB7 PNKP EEF1E1 TMEM151A C8B ALDH3B1 DCLRE1B PSAT1 SULF1 APCS SUB1 TUFT1 CYP1A1 RAD54L C20orf96 BMERB1 DHRS3 FAM171A1 FDX1 POFUT4 CLSPN SPAG5 CDCA7L POLE3 PIMREG NR1H4 MBOAT4 RGS4 SMPD4 CFAP298 SEPTIN4 ZBTB4 DESI2 ADAM17 DECR2 RPL36A SORD CHRNA4 CDKN3 RGS1 YARS2 PAQR5 HOXB9 ZBED5 PROS1 ACBD4 VIM TMEM201 AP5Z1 TUSC3 CYP2J2 EPOR MCM2 LAMC1 KLHL29 EDA TMEM216 MZF1 ASGR2 ITGAX PRSS23 CHN1 PLAU NXT1 RAB17 E2F6 PANK1 TNS1 BAIAP2L1 PRMT2IP STRN4 SNRPD2 NRM RECQL4 EMILIN2 METRNL ATP2B4 TRIM32 ATAD3B LFNG NICOL1 EHF TRIM65 CDC42BPG CD5L EIPR1 SLC49A4 CHD4 SMYD5 CAPRIN1 RAB35 PRR11 ATP2B2 SRPX DPYSL2 KLHL9 STMN3 SNRPG TSEN54 SERPINE2 DENND2D GPRC5B MAPK3 PRNP IRF7 CDHR5 TP53BP1 PRC1 MCRS1 FGB TPD52L2 PPP1CC ZMYM4 MED12 ADM DDX11 UGT2B10 ABCB11 UCHL1 PRMT1 CHML PDE5A TPRN TUBG2 PTPRM PES1 CYS1 FANCE CMTM7 VNN2 PHYH AHNAK2 ANXA13 CDK1 KIF11 EWSR1 KCTD17 CD207 ESRP1 DYNLT1 ASAP1 STXBP2 PRPF3 DCAF7 TAX1BP3 TUBA1B INHBC CXCL3 TIA1 BICD2 GTF3C4 PIGX VCL MXRA8 EHBP1L1 RASSF3 RIN2 MMP10 LAIR1 RNF144A S100A9 PELI1 EPS8L1 DROSHA SEPTIN8 OVOL2 SH2D2A POLR3C BTBD3 POU2AF2 PODXL KIF13B LTBP3 AASS IP6K2 TEAD4 DMBT1 TPM3 RAD9A CNOT11 ABCF2 SS18 TSC22D4 RAB11A SNX12 CYRIB MLLT1 TRAIP MFF PCCB ID1 MAP3K10 LUM PCP4L1 BSG GCSH GGCT ST6GAL1 WDR62 CPNE1 PRDM4 E2F3 BIRC5 U2AF2 GPR137B NFKBIE RNF4 STAT1 YWHAB RCAN3 PLEKHG2 PLEKHG4 ORC1 PLXND1 CSF3R ATP13A1 UPP1 GAS7 LPA PKDCC RRM1 VAV3 PLSCR1 TBXAS1 PDK3 UBE2L3 ITGB6 ILF2 NOP58 RAB31 NDE1 SLC17A1 DYNLT2B ATXN7L3 SEZ6L2 ZNF579 PGRMC1 SEMA4D RCE1 COL4A5 CYP3A5 CAT ABHD3 EVC2 CHST10 IKBIP ZNF875 NBL1 TMSB4X OLFML3 MAPK13 C1orf216 ARPC4 CLASRP SAA4 LCMT1 TMT1B CADPS2 CD151 SIN3B
Column: Table1.docx-2-MAP4

Genes (332): UTP11 A1CF OSBPL7 YWHAH LIMS1 ETNK2 ABCC5 TOP2A RAP1GAP ENTREP3 PDCL ARAP3 CAPG PLBD2 PRKX NEXN DHX9 GTSE1 GAREM2 TNFSF9 ITGB1BP1 TRAF5 CFB LENG8 PRSS12 PHC2 ACAT1 TNPO2 CYP2A6 MAP1S NUP188 CALU BTG1 XYLT2 BLMH CCNF SINHCAF ORMDL3 ALDH5A1 LTBP4 HMGN4 KRT7 SRD5A1 NRP1 CNOT3 CARD19 HNRNPL TANC1 POLD3 ZMIZ2 FHIP2B C2CD4C FUNDC2 LMCD1 EIF3D ANKRD52 SNAPC1 SERPING1 EFNB1 FBP1 PFDN1 SNX27 TRIO CDT1 MAP3K21 PUDP ARSJ AGR2 TEX10 SRRT MUC20 MUC6 B3GNT9 CDCA5 PTP4A2 ARHGAP11A MITD1 ADAM10 PREPL HSPA12A RNF122 PAK4 CARD6 COL6A1 HMGCL AXIN1 PFKFB4 OLFML2B ATF5 DHRS1 CROCC C1QC QPCT DYNC2I2 DNAL4 PFKM HAUS1 NCF2 SLC44A3 RHPN1 AQP1 SFI1 PRKCI LDB1 KIFC2 ADO COMP PITRM1 FOXO6 FSCN1 ZDHHC1 BHMT2 PYGB SALL1 SYK TRA2A TKT GNAS GNS RUNX1 CYREN CCNO AGMO PLEC ACTB CYP4F12 SAMD9 TM4SF20 ADAMTS9 RPS6KA4 ALAS1 IGF2BP2 RIC8B NCKAP1 CDKN2A UXS1 CHPF2 HADH GLS PDZD11 NEO1 FGD3 PLAGL2 TMEM234 KLF9 RIPK2 ACOT7 CDKN1C ABHD11 CNTRL DR1 HNRNPD GATAD2A PSMG3 DHRS2 S100A10 SPDYC TNFAIP2 MBNL1 GINS1 SLC1A2 IBSP HNRNPA1 MCU PPT1 TCF3 ZRANB2 B4GALT5 PLP2 CHMP4C EPN3 DLGAP4 AATF ILF3 PPIH RELB UNC93A SLC9A9 XYLB CD14 CANT1 FMO5 SPARC ZNF207 DRAM2 SPTLC1 TBC1D8 POLA2 DYRK3 COL1A2 CCND2 ANLN IL1RN PTPN2 CENPW HAPLN3 ARHGAP4 MFGE8 MYOF HLA-B BEX3 TIGD1 FOXJ3 ARHGEF5 AGXT2 C2CD2 CDH11 SUMO2 PDGFRL NFKBIZ PKD2 PPIA CXorf38 OAS3 SELENBP1 MNDA RFXANK CKAP2L ANP32B CLSTN1 FETUB CAPZA1 RRAD GPC3 ABHD14B EPB41L2 ETV4 ATAT1 SEMA3E ACVR1 ARHGAP33 RHNO1 PCSK1N TGFB2 FAM131C NUP85 HNRNPA3 FMO4 CLCF1 BLOC1S3 ANKIB1 LAMP5 DSTN SLC36A1 KNTC1 SSPN FAIM TSR1 TMEM87B ENDOD1 ASL ACADSB GCK FLII SRCAP INTS13 TOPBP1 C1orf116 CENPE MATCAP1 ALDH6A1 DMKN MAPKAPK2 AGTRAP SPC25 ARF5 PXN PARVA ZNF142 RBM12 ORC6 KRT10 FAH POLR2H ENKD1 BTN2A1 ZSWIM6 LZTS2 ELOVL1 OCEL1 NCAPH PDE4A SNCG PRKCD SNTB1 SYDE1 PPP2R1B PRR13 PHF19 MSMO1 GGT1 TAGLN2 NR0B2 VMA21 CLDN4 LRP12 CXCL6 SOAT2 INTS8 YWHAG RAB38 MIDN TRAPPC4 MBL2 SNRNP70 NMB CTHRC1 RAVER1 VPS37C ZMIZ1 MIER2 AREG CFL1 CIZ1 ARFGEF3 UBE2C OFD1 SRSF9 CCDC88B ITGAM TMSB10 PAK1 NCK2 NFKB2 NPC1 EPO ADAMTS2 PLEK2 RPA2 MSRB3 IFIT1 ACTR3
Column: Table1.docx-2-SCMH1

Genes (333): PARP8 FLNA STIL CES1 TRMT1 ARPC1A CSF1 CAPZA2 CABIN1 SELENON PMEPA1 TMEM150B SIAH2 ATIC SEC61A1 SZRD1 HLF DHX40 TLE5 TFAP2A TRPM2 HOXB6 CDH6 SMARCC2 TMEM102 NSD3 ZNF320 ACOT4 LAPTM5 SAMTOR IGFBP6 GC YWHAZ UNC5B CACHD1 TBL1XR1 GULP1 UBE2E3 CD24 DNM2 AGAP1 PRAF2 ACD LIMK2 STK38L TRIM47 TMEM60 ARHGEF17 YBX3 MRPL17 KPNB1 TMEM176A CAMSAP2 DNAAF9 AURKA WDR3 LLGL1 SLC25A51 GLG1 TCIRG1 CRABP2 CES2 KRT19 CDK19 DGKZ ETNPPL CIC SRSF11 SOD3 SERPINH1 XPR1 ARHGAP27 EBF4 ME3 SPINT2 FOXM1 S100A14 ZNF83 FCGBP SMPD2 SLC25A24 LIPH ENTPD4 MIF IER5L CD63 IFRD1 CBX5 TMEM69 TUBB6 STK11IP PGK1 CREB3L1 PODXL2 CENPH TGFB3 CUEDC1 HNRNPA0 FABP5 SPIRE1 HMGXB4 POLR3D TAP1 SFPQ AP2B1 AADAC HTR3A CYP7A1 SYT8 RCN1 CNNM4 FGF21 PMAIP1 DOK1 DHX37 RFWD3 SERPINA4 ARL2 SLC18B1 CAP1 FGFR1 KRT17 JMJD6 CYB561 ACTN4 PCNX3 BCL10 OTC SLC52A3 ITPKA PLAT TCEAL3 KLF15 HOXB5 AGT EVI2B LDHD SLC38A4 KRTCAP3 MMP12 PPP5C OAF OLFM4 PDE7A MGLL BTBD1 B9D2 ENPP7 AMIGO2 ATP1B3 KIFC1 NHERF2 DPYS PCYT2 CYP2S1 CHTF18 B3GALNT1 PRPF39 OSBP2 PROZ FA2H ARHGAP39 NLRP6 SULT1A1 SRC SLC6A8 F10 DUOXA2 SF3B3 MILR1 SH3GLB2 GTF3C6 ECHS1 CPN1 BCL3 NAGK PSPC1 KANSL1L DENR PIAS3 CBFB RNF34 ANKRD10 NUDT7 SP140L TACC1 RGS10 CPNE7 TSN SPIN1 ATP6V1F POR HPSE NT5C SLC10A1 AMT SLC25A13 YDJC BAZ1B NDRG4 CBLN1 LEFTY1 SCCPDH DUOX2 TPPP3 AKR1C2 LSM14A KCNF1 ARFGAP1 LRFN4 MAPK8IP2 OSBPL3 RAI1 S100A2 MELTF UGCG GTF3C2 KIF14 DSTYK TACSTD2 FABP6 SPAG1 FMNL2 SWAP70 SIRT6 SH3BGRL3 WIPF1 TFF3 ICMT MUC13 APOC4 RRAS NHSL3 ZNF195 TRAFD1 THRA ZBTB12 VGLL4 NUCLEOLIN HP HAL JAK3 NUP62 SERTAD3 CPSF6 DDX39A SPSB1 CTSC HCN3 SLC22A25 DYRK2 POLD1 FAM222B FBLIM1 NUDT1 RBP5 PRXL2A EZR CSRNP2 G6PC1 GFRA1 RPIA ARG1 SPECC1 LAMTOR5 SAMD1 DSCC1 CCDC6 AXL VTCN1 MOGAT3 SH2B2 IVD RNF19B DPM2 IFNGR2 MECOM RRAGC ADH1B NECTIN1 FRMD8 CBL TRIP13 ADA WSB2 TMEM164 STC2 MFSD6 CYP4A11 FAM89A PKHD1 SSTR1 BCAT1 KIF2C SLC17A3 SPATS2L MMP1 CSNK1E MTF2 PA2G4 PAFAH1B2 KCNS3 CYTH2 KIF12 IQGAP2 SELENOP TXLNA ACVR1B DMTF1 CYP4A22 SUPT7L GALNT7 GALNT18 LAMP3 HID1 NACC1 ARPC2 HES4 PTGS1 ACAP3 PTHLH ASRGL1 HUNK TPX2 SNCAIP SHCBP1 SLC71A2 RAC1 PHLDB1 CNOT6 FST ABCB4 FAM53B
Column: Table1.docx-2-STK39

Genes (331): ENHO SNRPN SPHK1 ADGRG1 TSPAN3 LARP6 GYG1 EEIG2 LDAF1 AGRN TJP3 RBPJ CDCP1 SAPCD2 TLCD5 ITGB8 MGAT5 SULT1E1 SLC27A2 LIPG EPHX1 C1R CHMP3 ODF2L CTBP2 PIWIL4 AMN ITIH3 PFKFB1 TTC38 STX6 ADH1A MAPRE1 IQGAP1 OSBPL5 SPRING1 SCTR HLA-A PFKP GREM2 MPP3 TPGS2 GPD2 TRIM45 FAM171B PGM2L1 SPEG HDAC7 STK17A TTF2 IFT57 SERPINA10 FGGY SCD REEP4 GABBR1 PKP3 GALNT10 SLFN13 MANBA LYPD6B TMC6 TMEM158 TMEM87A TMT1A MED22 RIN1 SPNS2 PPP1R37 LECT2 MEAK7 ASB6 MACROH2A1 MTMR2 RHBDF2 FAM171A2 SOX4 RNF145 SMARCD1 EVA1A TMEM86A PTGFRN LAT2 UBE2Z AJM1 BAK1 PTBP3 SPP2 EXOC3L4 PLEKHH2 RALA AGXT SLC38A1 SMARCA4 RARG ZNF618 SMG9 CMTM4 CXCL1 CERCAM CDH17 TCTN2 SFXN3 LAMB1 WLS AMBP ADAM9 BTBD10 AACS HPD KIF23 SLC34A2 AQP9 NPEPPS ARF3 CASP2 ABRACL TNFRSF21 ANKS3 GPX8 SLC9A7 TNFRSF11A SPARCL1 SULT2A1 UNC13D TFR2 NBEAL2 BICC1 NAA40 MAGED1 ANG GCNT3 SEMA6A TBC1D10B FBL LEAP2 IVNS1ABP TEAD2 YEATS2 FTCD PLEKHA2 MYLIP TSLIG3B KCTD1 C4BPB IFT80 EIF4EBP3 RSPH1 PLAUR RAB42 FKBP9 NUMBL PHTF2 ACSM2A LTBP2 POP1 RGS2 PML C4orf46 TMEM237 FUNDC1 PROM1 CCDC43 GLYCTK HILPDA ASPDH MTA2 STX18 INPP5J LDLRAD3 SLC7A1 LARP4B APOM MICALL2 ANKRD13D ZSWIM4 GLIS3 ARL4A SUGCT ALOX5 PACC1 ATP1A1 ZNF703 SLC13A5 MTCL2 GAL3ST4 SPINT1 APOA1 HIF1A CA5A PTAFR SLC6A6 RAB11FIP5 PAH GMIP GPSM2 S100A6 ADPRS PSMB8 SLC25A42 PPP1R15A CD7 BACE2 MMP14 EPS15L1 EPHB6 IFFO2 HAAO DCTN2 RUSC1 F13B GPR107 GNPDA1 ADAM8 STX1A CLMB APOC1 NRF1 ITIH1 PIP5K1C CBX3 RAVER2 C1QB DZIP1 PSMB9 ABI2 AMDHD1 VASN NCS1 DDA1 AP4M1 HDDC2 AP3M2 PRSS22 LRRC8B METTL9 EHHADH FCHO1 CHAF1B KHDRBS1 DBNDD2 MBOAT2 EFHC1 XXYLT1 FHOD3 MLXIPL LAMC2 KHK DSG2 OGFRL1 PDCD1 FOCAD NT5C3A MED15 LMNB2 DNM1L DCTN5 PLCB3 ADORA2B CACNB3 RBMS2 MRTFA DDAH2 HAO1 MST1R CFHR2 FZD2 RAB27B ITGAV FUT8 PC DDR1 AMPD3 MT-ND6 PLIN3 ID3 TMEM43 TTF1 SLC4A3 NPNT ARL14 PRAP1 DEPDC1B ABHD17C NIBAN2 CXCL5 LHFPL2 CDH24 GSK3A PLXNA3 SAMD4B DLG3 SLC4A11 PTPRE RASSF6 CTDNEP1 SH2D3A MEIS2 APOB TNFAIP8 SYT13 SLC7A7 MPZL1 MPV17 UAP1L1 SERPINA11 F9 NCAPD2 LGALS2 FJX1 COLGALT1 ETV6 MOB3A KLHL17 ADH4 IQSEC2 PITX1 CD58 LAGE3 HSD17B6 SLCO1B1 HMGCS2 FGD6 TNFAIP6 ATN1 RUBCN PSMC3IP PDZK1IP1 STARD3NL TM7SF2 ARNT2
Column: Table1.docx-2-PPP1R18

Genes (334): ANGPTL3 ELF4 OSMR SERPINC1 DENND6B TMEM51 FUOM ACYP1 AAK1 CCL16 SLC39A6 GJA1 SGPP2 TOR4A YKT6 CHST11 NDRG3 TANC2 SLC2A1 ANKLE2 SASH3 SLC37A1 IGSF3 PPP1R13L PCNX2 PLEKHB2 PIP4P2 MASP2 ZG16B HLA-DMA TTR DMGDH UPB1 PHF21A SERPIND1 NFE2L3 DNAJC10 APOC3 PLXNA1 CDK20 MSI2 CYP4F3 SCAMP5 SLC25A18 VEPH1 CGAS GIPR RCOR2 LPCAT1 SLC75A1 SLC47A1 FAM117B HLA-DOA BBLN COL9A2 ZDHHC7 SPA17 APOA5 MST1 CPD STX3 SEL1L3 IKBKE CYP27A1 SFT2D1 RUSC2 APOA2 MAT1A CA9 ITIH5 PDLIM7 ARHGAP1 COA1 MCUB TPBG BMAL2 FUT4 ENC1 KCTD10 LPAR2 PDZK1 LIMK1 OGDHL ASGR1 BTF3L4 FHOD1 GIT1 ST6GALNAC4 CYP4F2 CREB3 TBC1D22B PLG SLC2A2 LRRC56 RCC2 AFM S100A11 ALDOA SARDH TNIK ACSM2B RTP3 MSANTD3 GLYATL1 APOH PAPLN NCEH1 KIF3C PPME1 TMEM132A IFT140 CDK16 PKM ATOSB PNMA1 GJB3 TMEM44 G6PD TGFA ARMC9 SPATS2 SLC6A12 SERPINF2 PROC SLC27A5 PEBP1 MICAL1 NR1I3 SCRN1 ALDH2 LGALS9 PACS1 CHMP4B C12orf75 PDP1 ORAI2 TPM4 APLP1 PDE9A DCXR ECT2 ENO2 NCBP2 EGLN3 CCDC74A MARK2 AHSG CD47 BDH1 RBM17 ACOX2 FBXL19 EPB41L1 ECI2 GINS3 CERS5 CEP55 EXOC6B WDR54 DBN1 NUP93 RBBP8 MLLT3 RASGEF1A GBGT1 RBP4 PTN CSTPP1 ABCC6 STX7 IMPDH1 RELT WDR91 LIMCH1 MACIR A1BG TRIP10 TMC5 C3orf80 AKR7A3 RASSF8 ELOVL7 SLC28A1 DZIP1L AZGP1 MAP7D1 CRYL1 BHLHE41 ANKRD13B SMARCD3 MAFK ABAT WNT7B LIF SLC35F2 KIAA0753 ADH6 RUNDC1 HOMER3 STMN2 SSBP2 FZD1 CIP2A HNF4A GAS2L3 TMEM65 TLCD3A GLTP PAEP GFUS PRKRA RNF24 ABR UBE2I PIERCE2 LPCAT4 SLC16A3 MAP3K6 FGFR3 ATP13A2 VASP CEP89 SLC10A3 CYB5A TSPAN15 C2orf81 ITGB4 BCAR1 DAO HAGHL DMAC1 SNX10 PRMT2 CYP2D6 ODF2 CPN2 KRT80 NCDN SMIM22 SLC1A5 ANXA3 ADAM28 TPST1 DRAM1 CBR1 RABL6 SLC37A3 ANO9 CTTNBP2NL PLA2G12B SLC52A2 EGFL7 TRPM8 CACNA1H HPX CPB2 MUC1 TMEM165 PCK2 TMTC2 CDO1 CLIP2 HPR TTC39A DUSP4 DMPK ZNF213 GPRIN2 KNOP1 PIPOX PLCD3 VPS37B TYRO3 OXER1 C6orf132 DNM1 HJV SLC9A1 ZNF532 PIGS PLEK FIBIN NADK2 F2 RGN MITF GYS1 MPC1 IQCE KNG1 F7 ZDHHC13 VANGL1 FZD7 ITGA3 ITPR3 UBASH3B IFT172 APOC2 SH3GLB1 S100A16 SPINDOC OTX1 LAMA5 TMEM184B NXPH4 C3orf52 KLC2 FHDC1 CTXN1 MBOAT7 RASSF9 SPRED1 SH3RF1 RIT1 RNPS1 EFNA5 PPP2R3A PFKFB3 ABCC9 TF OSBPL10 ANXA10 SULT1A2 LRP8 SLC35E4 F12 PKLR C6orf141 CDR2L ABCC1 G6PC3 RAB6B RHOV
Column: Table1.docx-2-LRRC16A

Paper: PMC13755186
